Paper: PMC7195761
Source: Rummagene, which extracts columns of genes from supplementary tables. Genes are given as human symbols even where the study used another organism, and not in the table's order.

Column: 12885_2020_Article_6705.nxml--Gene
Caption: LoF and missense variants with an allele frequency between 0.**1**  Fifteen validated variants seen in both P1 and P2REEP5RHBDL2FGFR4CNTN2RANBP2ZNF747EXOGBRINP3ASIC1TNFRSF1BRANBP6LSRMTERFD3PAX1EGFR
Genes (15): ASIC1 BRINP3 CNTN2 EGFR EXOG FGFR4 LSR MTERF2 PAX1 RANBP2 RANBP6 REEP5 RHBDL2 TNFRSF1B ZNF747

Column: 12885_2020_6705_MOESM1_ESM.docx-1-Gene
Caption: For genes with multiple transcripts, transcripts were prioritised on **1**  Additional file 1: Supplementary Data 1. Ranking of gene transcript according to predicted functional consequence of a variant.pdf. Supplementary Data 2. PCR primers for validation of loss-of-function (LoF) and missense variants with Combined Annotation Dependent Depletion scaled score ≥ 10.pdf. Supplementary Data 3. M13 PCR primers for determination of loss-of-heterozygosity (LoH) in tumour tissue.pdf. Supplementary Data 4. Primers for REEP5 exons.pdf. Supplementary Data 5. Coverage of familial colorectal cancer genes in whole exome sequencing.pdf. Supplementary Data 6. Number of variants at each step of the filtering process.pdf. Supplementary Data 7. Sanger sequencing traces for the RANBP2 missense variant in the germline of P1 (top left), germline of P2 (middle left), and tumour of P1 (bottom left), showing loss of the mutant allele.pdf. Supplementary Data 8. Sanger sequencing traces for missense variants in EXOG (top panel), RANBP6 (middle panel) and TNFRSF1B (bottom panel) showing the presence of the variant in the germline of P1, P2 and in tumour from P1, despite the presence of loss of heterozygosity of approximately a)50Mbs b)30Mbs and c) loss of heterozygosity and copy number loss of approximately 20Mbs.pdf
Genes (13): ASIC1 BRINP3 CNTN2 EGFR FGFR4 LSR MTERF2 PAX1 RANBP2 RANBP6 RHBDL2 TNFRSF1B ZNF747

Column: 12885_2020_6705_MOESM1_ESM.docx-4-Gene
Genes (14): APC BMPR1A EPCAM GREM1 MLH1 MSH2 MSH6 MUTYH NTHL1 PMS2 POLD1 POLE SMAD4 STK11
